Source: Rummagene, which extracts columns of genes from supplementary tables. Genes are given as human symbols even where the study used another organism, and not in the table's order.

Genes (30): AIM2, APOBEC3G, ATG5, AZI2, CARD9, CASP1, CASP10, CASP8, CCL3, CCL5, CD40, CD80, CD86, CHUK, CTSB, CTSL, CTSS, CXCL10, CXCL11, CXCL9, CYLD, DDX3X, DHX58, FADD, FOS, HSP90AA1, IFIH1, IFNA1, RIGI, TKFC
Column: TEMI_A_2207672_SM2950.docx-1-Gene
Caption: Supplemental Material  Click here for additional data file

Genes (30): CXCL8, IFNA2, IFNAR1, IFNB1, IKBKB, IL12A, IL12B, IL15, IL18, IL1B, IL6, IRAK1, IRF3, IRF5, IRF7, ISG15, JUN, MAP2K1, MAP2K3, MAP3K1, MAP3K7, MAPK1, MAPK14, MAPK3, MAPK8, MAVS, MEFV, MX1, MYD88, NFKB1
Column: TEMI_A_2207672_SM2950.docx-1-Gene_1
Caption: Supplemental Material  Click here for additional data file

Genes (29): ACTB, B2M, GAPDH, HPRT1, NFKBIA, NLRP3, NOD2, OAS2, PIN1, PSTPIP1, PYCARD, PYDC1, RELA, RIPK1, RPLP0, SPP1, STAT1, SUGT1, TBK1, TICAM1, TLR3, TLR7, TLR8, TLR9, TNF, TRADD, TRAF3, TRAF6, TRIM25
Column: TEMI_A_2207672_SM2950.docx-1-Gene_2
Caption: Supplemental Material  Click here for additional data file

Genes (9): CCL2, CCL20, CCL3, CCL5, CXCL1, CXCL10, CXCL11, CXCL5, CXCL9
Column: TEMI_A_2207672_SM2950.docx-2-Human_Proinflammatory_Chemokines_Panel_1_No_740985
Caption: Supplemental Material  Click here for additional data file

Genes (11): BDNF, CCL5, CXCL10, CXCL11, HPRT1, IFNB1, IL1B, IL6, NGF, TNF, VEGFA
Column: TEMI_A_2207672_SM2950.docx-3-Target_gene
Caption: Supplemental Material  Click here for additional data file

Paper: PMC10288929
